Paper: PMC11952530 (part 1 of 2)
Source: Rummagene, which extracts columns of genes from supplementary tables. Genes are given as human symbols even where the study used another organism, and not in the table's order.

Column: media-1.xlsx-Table_S8-Supplementary_Table_8_-_Cell_Type_Marker_List
Genes (1113): TEKT1 ATP2B4 SOX21 ENTPD2 CCN1 CBLB CCDC88C GLI3 SUOX ZRANB3 DPF3 GJA1 ALDH4A1 RCN2 MRAS KCTD14 LAMA2 PARP12 HGF DEUP1 PHGDH CA3 GALNT4 ITGA2 LGALS4 DPY19L3 SNCAIP CLDN20 MARS2 RIDA FAM216B PLEC HHIPL1 TNFAIP8 BOLA3 FAM120C MED7 AMOT GJB6 CDH2 AGFG2 MFGE8 PHKG1 BMAL2 CNN1 PAX4 ITSN1 NRXN1 GYS1 UPP1 ADORA2B RAVER2 ARHGAP5 ABHD3 WASF3 ADD3 AIFM3 BDNF SENP1 HIF3A CENATAC POU3F2 GFAP MAP2 RASA2 NADK2 PTPMT1 SLC25A34 GADD45G NWD1 GPC4 GABRA4 ZFC3H1 MYH11 MIER3 SLC25A18 CASKIN1 TECTB RORB ZNF665 ACSBG1 TIMP3 SALL3 RFX4 EPHB3 CKAP5 NUP93 TRIL RGS7 TMEM200C NCAM1 ACAD11 PPP2R5A SLC6A9 P4HA3 ZNF879 CTDSPL TPMT NRCAM DIO2 PLSCR1 ECHDC1 SEC14L2 AMPD2 DYNC2I1 KMT2C OXA1L PON2 OAT FREM2 NPHP3 LONRF3 PIKFYVE ARL9 KBTBD11 MORC3 MED12L ELMO3 ATR NHERF1 PKDREJ TRPS1 IQUB SYBU HERC6 TENM3 PLXNB1 AK4 SFXN1 IL15RA ECH1 F3 TTPA CLK2 NOTCH2 ZSCAN20 RGS20 PDP2 PLPP3 CUL7 NPFF FAM181A GULP1 TMPRSS7 ALDH1L1 SLC1A3 RAB30 RANBP3L ZNF142 NRARP BLTP2 MEGF10 P3H1 FGF1 ZBTB37 SYT11 MTHFD1 ST6GALNAC5 IMPG2 HEPACAM DAAM2 KCNC4 SPATA22 MYH6 VNN1 TRIB2 PTCH2 ARHGAP42 MYOM3 CCDC60 CLU NR4A3 CARMIL1 C3orf52 ASXL2 TSPAN7 SMDT1 RBM46 MARCHF2 SPAG9 RGS22 SPATA3 CAPZB TRH CNTFR GSTK1 ABCD2 EDIL3 RMND1 BMS1 DHRS1 ZNF507 SLC13A5 ZNF2 MMP14 GPM6B NR1D1 DAGLA MAOB GABPB2 HOGA1 PRSS35 TEKT5 TEKT4 PTDSS2 SLC10A1 GRM3 SLC38A3 FUT9 MSI2 NDRG2 MAPK4 SPAG8 CAPN11 XKRX MAMDC2 LIX1 CROT ABCC12 LOXL1 SH3BGRL2 HDHD5 BCL2L12 NPAS3 CCND2 FICD LENG9 SLC7A10 AASS ODF2L PSD2 BMPR1B OTX1 GLB1L FAT1 MGA EEPD1 CLCC1 ALPL IGSF1 NCKAP5 GPC6 PAQR8 H3C4 BDKRB2 DNALI1 SNED1 THBS4 HMGCR ADK AK7 RAB34 TTC21A CTH STON2 ELOVL5 LTBP1 NR2E1 CAPS2 PKD2 POMT1 BMAL1 NPHS1 WDR35 CAPSL MTX3 PRDX6 ZNF280C SMPD2 PDE3A CDK11A CLDN10 ARHGEF33 SMG1 OXNAD1 MYH14 GPR3 DHRS4 ITIH3 AMER2 CLYBL RASL11B AGRN GPX8 CIMAP1A JUN MID1IP1 FOXR2 TEAD1 PPP1R3G DHX32 TAGLN HMGN1 VEZT MSX2 PLAGL1 HADH MBOAT2 BAG3 CMTR2 FZD2 HECTD2 FAM168A INCA1 ARNT2 PCDH10 TTLL4 BBOX1 DZIP1L TTYH3 SORBS1 CDC42EP4 SON HEY2 ALS2CL CCDC121 NEXN PTP4A1 NHSL1 PRKDC CAT LIMD1 CDC42EP1 ECHDC3 COX10 CFAP65 VPS13D CSPP1 ALDH6A1 SLC22A12 HAPLN1 SPTAN1 PYGB PFKM GPRC5D CWF19L2 ATAD2B FMN2 MAP7D3 EIF4G3 SORL1 FOSB PPP1R3D LRRC8A GPAM PTN ACSS2 CWC22 NLRX1 PALLD RNF215 FGFR1 SLC20A1 MSMO1 TTC21B NR4A1 DDB2 SPAG1 LGALSL DLK1 DNAI4 TGFB2 NGEF POLR3G EMP2 GAREM1 AGT BMPR1A FGFBP3 SLC27A1 MYO10 ALPK1 YAP1 GRHL1 GRAMD4 PHKB ZNF267 PRP4K PAQR7 TESMIN RHOQ AGL HS3ST3B1 VCAM1 NR3C2 TTYH1 FAM76B MFAP3L IGF2BP3 ANKRD40 MMAB ACADVL BAALC FHL1 RHBDF1 L3MBTL3 KRTAP7-1 SLC26A5 ATF7 SREBF1 PRKD1 NDE1 ZBTB41 NUDT19 SFRP1 SYPL2 LCA5 INO80D SPIRE1 AHCYL1 ROR2 GPR37L1 ETAA1 NAPRT MYORG GABRB1 PARD3B CYP7B1 CRTC3 FAM135A PM20D1 SCARA3 LARGE2 OSR2 SLC13A1 SRSF10 TOB1 GNAO1 BHLHE40 ELMO2 AKT2 ABR AMIGO3 PPIL6 PRXL2A ETFA TNNT3 C2CD4B MYLK2 GRK3 FRAS1 CYP4F12 LRRC52 PIPOX SLC2A4 PLOD2 PHKA1 ADAMTS6 PDGFRB SLC12A4 COL4A5 THBS1 ABHD4 MTMR11 PDYN ZHX2 DBX2 L2HGDH ZNF780A ROMO1 FAM117A LXN GLI1 KYAT3 KIDINS220 CFAP263 TJP2 TRIM9 GUCY1A1 SLC15A2 NIPAL1 AGBL2 KLF15 LGR6 GCSH ZNF839 KLF4 TRAK1 ADHFE1 TMEM229A PYROXD1 RUFY4 BOC FBP2 GAS1 TCTN3 RBM20 MTERF4 SEPTIN11 CA2 ECHDC2 GSTM5 CREB3L4 MPDZ HS3ST3A1 NOTCH1 TOM1L1 GLUD1 PDLIM5 RGMA CTNNBIP1 ACADSB SYCP2 KIF18A AGPAT3 PGGHG TEX9 CLEC16A ACKR4 HSPA2 FAM171B ARHGEF18 SMC4 ZBTB20 PABPC4L SPARCL1 LYRM4 ARID4A HTRA1 OVOL1 ERBIN PREX1 ZHX3 LPP MASP2 STK17B EVI5 CFAP44 ACOT11 AGPAT5 EVC2 VWA8 RARRES1 IGDCC4 EEA1 ASTE1 MYO19 SLC13A3 CCDC138 PPP1R1A ACSS1 NACC2 FOXRED1 ATP1B2 DTNA P4HA2 SLC1A4 TMEM218 ALDH7A1 AQP9 GDPD2 LHCGR TXNRD3 TMEM161B IL17RD ZNRF3 FKBP9 ADGRB3 PHYHIPL LRIG1 SLC4A4 HACD3 COPRS TRPM7 PTPRZ1 RBPMS2 CELSR1 SMIM8 SLC6A1 SYNM SOAT1 CPM SH3PXD2B FMO4 CCDC90B SCP2 NME7 FXYD1 FARS2 ATP13A4 NVL TMED1 INTU HSD11B1 DMP1 MED12 NCAN SLITRK2 DDO CPE PRODH LGI4 KCNE5 KIF1C PLCD4 NAT8 CHSY1 VEGFA STK38L GLI2 PRDM16 ZMYND10 RASGRP1 AMT AFF1 CPT1A DYNC2H1 LHFPL6 FGFR2 ZFP36L2 JADE1 DCLK1 CPT2 IDI1 RHCG PEX2 MICAL1 BCAR3 SOX9 SLC14A2 SLC25A42 WDR5B MYRIP DRC10 AQP4 NDP MICALL2 EXD1 SCTR CFAP43 TMEM82 TSC22D4 ZFAND4 TNFRSF19 MPC1 DBI CDK5RAP2 MKS1 GABBR1 ZNF449 FGD4 MMUT VGLL2 LRCH3 MAVS MDN1 ACSF2 APOE PTGDR2 LRTM2 LGALS12 SKIC3 CSDC2 VHL GRIN2C KCNN3 FADS2 RFTN2 PLA2G5 BDH2 SQLE NOTCH3 SLC7A2 ABCB9 OR2H2 SPRY2 LENG8 H3C11 TMC7 FAM20A GPM6A DDT BTD PAQR6 AXIN2 SLC41A1 TLCD1 MYH15 ANXA9 FLOT2 CHST1 CAMK2G NADK CNTD1 MCRIP2 MAMDC4 HIGD1A ACOT2 TNNI3 SLC39A14 FNDC5 SUCLG2 PPFIA1 ADCY2 CHD2 TTLL8 CFAP184 ID3 SREK1 TAF1 ACTR3B ACADL KANK2 CBS PPP1R3C TST PDPN DYNLRB2 ADAMTS5 UBE2F ALPK3 EDNRB VEGFD CAPNS1 CD44 SFXN2 DGKB CIDEB PDGFC CMBL LCAT ARRDC3 ANKRD9 PSPH SACK1B KDM5D ZSCAN12 TTC14 DNAI3 DDR2 PLA2G7 KCNJ10 EHBP1 GOLGB1 PC PPWD1 ACOX1 TSGA10 RIIAD1 UQCRHL CD38 NAA16 GSTM3 TOM1L2 RDH5 SLC1A2 NPS CHD9 PRRC2C FGD6 PDE1B SYNE1 ETFDH OPLAH CATSPER2 DAG1 SLC22A4 PTPRF ITGA6 MLC1 TANK PRPF39 IKBIP CCP110 SERHL2 DDIT4L BTBD17 EPB41L5 FAM13C IYD BCAN FMO1 CCNA1 NSDHL SLC30A10 ATL2 TTC9 ITGA7 BTAF1 MTM1 PCSK9 NTMT2 AP4E1 TBCE STK36 S1PR1 OPTC IL33 RNF24 BCL2 GPR179 GSTZ1 DHTKD1 PXMP2 CRYM HACD2 NAT2 GPR19 PRRX2 ATXN7 HACL1 L3HYPDH CNN3 LIFR CTBP2 IGFBP2 CCNO LIMCH1 ECI2 BCKDHA DRP2 SNTB1 WNT7A NUDT12 SLC6A11 ACADM NR2F1 ARAP2 DMD PARVA PTPRA TACO1 WSB1 DOCK1 ANKRD16 ATP1A2 PROCA1 FABP5 MCEE ACSL6 MDM4 EZR ARHGEF26 IL18 MGST1 IRS2 OLFML1 DECR1 C4A JAM2 FABP7 FDFT1 KIF1B ITPKB POU2F1 PLD2 THOC2 PLXNC1 NFXL1 FBXO2 BCL2L15 WWC1 SPATA18 GSG1L RBM26 FGF2 CBX5 SFXN5 ADRA2A DLG5 FLNC SMYD1 VIT MTERF1 ALDOC GCNT4 GLDC LCLAT1 CHST2 NXPE4 GPT ALDH5A1 ALMS1 SIX5 ZNF799 DLGAP1 CORO2B NUDT2 ITPRID2 LRP4 ADAMTS3 PACSIN3 SIGMAR1 RAPGEF3 SRSF11 KCTD5 DCTN1 CA8 PDZD11 CYP1B1 UCP3 ZBTB25 EGFL6 TLCD5 RSPH9 WDR19 ZNF546 CTNND2 STT3B CHRDL1 EVC NPAS2 TRAF3 SLC20A2 KIF24 PLA2G3 IMMT ZFYVE16 PLCB3 PTPN13 SPATA17 CFAP418 PXMP4 SORCS2 SLC44A3 UPF3B NQO1 ADAMTS19 SP5 ACAA2 CBR3 ITM2C GRM5 APPL2 CHD6 PPARA MCC TM7SF2 CYBRD1 ARHGEF12 KALRN FJX1 FOS ARHGAP21 LRRC23 TIMM21 FAM181B CCDC157 CYP4F8 PMM1 IVD SAR1B TET2 PAMR1 NTSR2 CECR2 VEPH1 TULP3 CCDC3 SP6 DNAI1 DDHD1 SARDH TMEM176B TRPM3 TMEM259 ABAT SLC26A6 NR4A2 SOX2 A2M SLC25A21 NEK8 JAK1 MYO6 CSGALNACT1 THEM4 SASH1 PARP3 PIGM FZD10 UGT1A6 ID4 P2RX6 PALS1 MAST4 AHCYL2 IQCK IGFBP5 LPIN3 B4GAT1 MAP4 CD247 GABBR2 ACYP2 PNISR GAREM2 FAM184A DENND4C NTRK3 MMD2 CCDC18 PPP2R2B SEPTIN9 PDZRN3 PTCH1 SLC2A10 CASP8AP2 PDSS1 CA5B EPHX2 EGF RB1 CEP350 PAX6 PLCH1 LENEP GCDH PCDHGC5 SMC5 SMO ERBB2 EHHADH RSPH1 ZDHHC21 SCG3 TTC12 ELOVL2 PLS1 ABCD3 PDE9A SYNPO2 POU3F4 ASPG OLFML2A IL6ST LIPG NMB ACVR1C TSKU CAP2 GPR63 GPD2 SLC7A11 DCLK2 LGR4 RETSAT PBXIP1 SLC14A1 GLIS3 LDOC1 TFAP2C PER3 NUDT7 ARHGAP32 PAPSS2 CRB2 HES5 LINGO1 VAV3 GABRG1 PTX3 GASK1A PPP1R12A AOX1 PDK4 C5orf15 TRIP11 PEAK1 ALDH1A1 TMEM86B RASL11A CFAP100 ENKUR PAQR4 PHF21B IFT122 PRPF38B LIPT1 SLC39A12 CEP43 IFT140 CFAP52 SEMA6D EFNA4 CCDC80 PTAR1 TNC ADGRG1 LRRK2 GPR156 COX6B1 EGFR VCL ZNF112 FGFR3 TPBG SEMA3B INSIG1 HYAL1 KIRREL2 WIPI1 FRMPD1 RSAD1 KLHL25 TYW2 AXL PKP2 MAGT1 VPS13C LATS1 FGA DHCR7 GREB1 DNAJC25 IMPA2 GPATCH2 HADHA RTN3 LRRC38 ADCYAP1R1 THOC1 SFRP5

Column: media-1.xlsx-Table_S8-Unnamed_1
Genes (1359): GPR65 CCL17 IL10 FAM110A STAMBPL1 STAT6 BMP2K APBB1IP MAP2K3 MKNK1 SLC2A5 TLR1 GIMAP1-GIMAP5 AP1G2 STAT2 BCL2L1 M1AP RAB39A WDR55 MSN ZC3HAV1 NBEAL2 SLC36A2 ASB2 LDLRAD4 P2RX1 SLC46A1 HPGDS PLEKHM2 SGK1 PTAFR GRAMD1A BATF NAGA BTG2 HK2 OSBPL11 ARHGAP17 IL2RB ZFPM1 JADE2 HCAR2 PECR IL1R2 HP CD300LD CAPZA1 CRIP1 GPR34 MTR CNDP2 PDCD1 C19orf38 AIF1 NEURL3 CTDNEP1 ARHGAP9 NAB2 YKT6 IL21R RBM47 FNIP2 MOV10 GALNS DTNBP1 KHK PKN1 PTPRC ABHD15 E2F2 RAC2 RABEP2 SERPINB6 ARMC5 AAGAB LSP1 ENGASE TREX1 G3BP1 ACADS LILRA5 EBI3 PDGFB CAMP SNX5 ABCA9 KLHDC8B IER5 LYN CLEC4D HRH2 FCGR2A ALB CD5 CCL24 MAPK13 RILPL2 TBC1D2B WASF2 PSMB9 PWWP2B CLEC7A EPN1 ENO3 QSOX1 RAB8B MYH9 CYTH4 CD74 SPG21 ADORA3 SCAMP2 MGAT2 MAP1S UAP1L1 HLTF CYRIB AP5Z1 VPS26A B2M PLAU TGFBI CD164 NCF4 PYROXD2 PRG2 ARHGAP19 MAN2B1 PLBD1 PPP1R15A VPS18 MAF UBA7 CSF1 P2RY6 P2RX4 NFAM1 DNM2 SERPINF2 STX11 FES SRSF6 CD72 TMCO4 NRBF2 DNASE1L3 NRROS ZMYND15 LBX1 NLRP3 HTRA2 SERINC3 IL4R CSF2 ORAI3 CYB561A3 TNFSF13 CRADD PLOD3 F13A1 FOLR2 MFSD11 GBA1 PYGL SLC37A2 SNX20 ARHGAP30 VIPR1 CX3CR1 TENT5B TRIM14 BAZ1A TNFAIP2 CYP4F2 MYO1C OPHN1 HS6ST1 CD101 LRCH4 GNA15 ZNFX1 TGM1 BCOR LGMN TREML1 SMAP2 APOBEC2 ADAMTS16 PLCG2 ARHGAP27 CCRL2 CIB1 SYNGR1 NFKBIB P2RY2 TRIB1 FCGR3A VWA5A XDH ARHGDIA APOBR CLEC4M IRAK4 EFHD2 ID2 IL12B C2 ZC3H12A P2RY12 CD79A EGR3 GGH ACTRT3 NFYA BCL3 IFNB1 CLEC4E CD99L2 SLC9A9 CAP1 MAPKAPK2 MS4A7 IRF8 NUPR1 TUBA4A FAM167B SIGLEC10 WDFY4 SORD XIRP1 SLC15A4 HLA-DOA GIT2 SLMAP SLFN13 PHF11 DPP7 PACC1 HLA-DQA1 SH2B2 OSM SALL1 NUAK1 ZSWIM4 TNIP2 NFE2 RCSD1 PLSCR3 SOAT2 ABHD14B RPL3 SNX29 NPL MAPKAPK3 SPCS3 SLC11A2 FLCN EPSTI1 ST3GAL2 LCP2 RASA4 ABCA1 SOX15 LAT2 TLR8 PIGV TREML2 PLA2G4A MANBA LBX2 IDUA FAM78A RBM34 SUMO3 TRAPPC14 UBASH3B MYMK NUAK2 CCL2 ISCU TSPAN33 NFKBIE INPP5D CLEC10A GOLM1 HPRT1 PPRC1 CCR3 SERPINE1 RGS19 PRAG1 B3GALT4 AGPAT2 NFKBID CTSF SLC12A7 CTSZ CLN3 LPAR5 KLRD1 GSDMD RXRA ACOX3 CYB5R1 PFN1 FEZ2 RELA LRRC25 FURIN GLS ELF4 CD300C DOCK2 PTPN7 CD14 LYL1 APOBEC1 ZNF705A MS4A6A CKM SLC10A3 PSMB8 ISG15 ITGB2 EID3 EEF2K TNFRSF1B DAGLB TSLP RENBP GPR18 CXCR5 FGR PLXDC1 PFKFB3 SERPINB8 BIN1 IRAK2 POR FRRS1 SLC29A3 HSPA1L GCN1 PIK3CD ZC3H10 CASP1 ADRB2 H6PD LRP5 USP35 OLFML3 RASSF4 ARRB1 PPP6R1 HAVCR2 ITPR3 BTK HCST MAN1C1 STXBP5 SPHK1 TMEM120A TREM2 PCTP TRAF5 TTC7A TMEM202 RHBDF2 CEACAM1 SHKBP1 KLHL38 SUN2 RASD2 CILP2 CD4 SHB ADCY7 CYTIP HEXA LDHB UNC93B1 CCDC22 IL10RA AMDHD2 COL6A3 SLAMF8 FYB1 IFI16 RRAD TLR3 CTSS TRAF2 SCLY PLAC8 MRC1 ATF3 CD300LB IL27 CD19 KLHL36 NUMB SYK CCR6 SAT1 MGMT SPHK2 NFATC2 SRD5A3 LY9 GPR35 CDT1 CRYBA4 GPR132 SPNS3 NFKB2 STXBP2 IFI30 LY86 TRIM47 LITAF FPR2 GPAT2 IRF1 LGALS8 OR5V1 SQOR VAV1 NAIP SLAMF6 CDCA4 CD80 SLC36A1 TSPAN14 AIM2 MPO GPR137B BLVRB RIPK3 RNASE10 CTSC CD37 GALNT12 SLC30A3 CD300LF GLA PUS10 ICOSLG S100A8 LSM5 NT5E CD83 TTC39B DHRS3 SLC15A3 ZNF710 FCGR2B CLCN5 IP6K3 SRGAP2 CCL13 IER3 TMEM185B ARSB RXRB RAP2C NPC2 DHDH TWF2 ABI3 DMXL1 SPATA13 MVP PLEK C1QA CTBS SLC16A3 ARHGAP4 PLIN2 CACNA1S CA13 CRY1 BTG1 LGALS3BP ALOX15 SPIB TLR5 ANGPTL7 BIK NCF2 COMTD1 P2RX7 LYZ CHMP1B PUS1 PPT1 CTSD ABCD1 TRPV4 MYO18B ARHGEF6 PPP1R3B KDM6B OTULIN OSGIN1 ARL11 SRXN1 NCKAP1L TICAM2 IRAG2 CDH23 RPTOR BCL2A1 NAGLU CXCL3 SLCO2B1 JUNB F11R NFKB1 SLC61A1 TUBB6 ANXA4 DUSP2 ITGAE PLCB2 MSR1 MYLIP TPD52 EMP3 TCN2 LTF RAB17 SLC43A1 GPR183 ADAP2 DOK3 RGS14 MGAT1 PLXNB2 SNN WWP2 CASP4 RHOH TBC1D22A ITGAM TRPM2 STAB1 SP110 LRRC3 ASPH OARD1 FHL3 LCP1 VAV2 MSH5 SRRD ILDR1 TNFSF18 SLC17A9 MMP19 TNS4 CD300A DNTTIP1 RUFY1 TAP1 FCER1G SP140 ATP13A2 ADGRG5 TMEM119 MAPK14 NFKBIZ KLRB1 FERMT3 ALOX5 MYO1G SOCS3 TCIRG1 STK11IP IRF5 LIMD2 LAG3 GPX1 EML3 IL1RN GBP7 NAGPA SFT2D1 TNNI2 SAP30 FCGRT ARFGEF2 HSF2BP SIGLEC1 SH2B3 ADA CFP MPI PDLIM4 LRWD1 BMF BLVRA BCAT2 LEFTY1 PTPN1 SKAP2 NME4 ITGAL BLNK PLEKHO1 CD63 ALDH3B1 RPS6KA4 PF4 PSMB10 SIGLEC8 TRMT2A CTSV MYADML2 SH3BP1 MYD88 COL27A1 TENT5C MTHFR TXNIP DQX1 CD6 DHX58 ARL5C SLC29A1 TNFAIP3 PEPD SLC2A8 KCND1 AKAP10 UMPS RGS10 CEBPA CARD9 DOK2 ARHGAP22 GAB2 MMP9 ABHD12 ZNF296 RNF114 REL TMT1A FIGNL2 NECAP2 FPR1 SERPINF1 CCL3L3 SNX17 NCOA3 EVA1A HPS4 SH3KBP1 ERAP1 RHOB CRYBB1 IL33R CAPN3 ARPC4 C1RL ENPP4 SUSD3 PLD3 JAK3 ERP29 TRADD FGD2 SMARCD2 PTGER1 TNFRSF13B DOCK8 OASL IFNGR2 CDS1 C19orf53 TBXAS1 NLRC4 ATP2A3 COLGALT1 ARRB2 LIMK1 APOC2 SPG11 RGS2 PTPN6 CCDC86 MYC GMPR USP25 DCXR ARHGAP39 CLN8 PMP22 DTX4 BCO2 PARP14 RASSF5 IDH2 MMP12 CTSB TGM2 RAB27A CTSH LAT JDP2 GGA2 RINL TMEM63A AP1B1 PILRB LDB1 HPGD PPT2 RRAGC MATK RTN4RL1 TREM1 PRPS1L1 NMT1 ASCC1 B4GALNT1 PLXDC2 CORO1A APOBEC3B EGR1 SLCO4A1 DYRK2 PES1 ATP5F1C SNX9 PLA2G15 GABRD ADGRB1 MAP3K14 GSG1 SBNO2 IL16 PIK3AP1 GUCA1A SRSF9 LIPH ADAM33 RAD9A APAF1 CALHM2 MOB3C RIN3 HK3 SPP1 CACUL1 CTSA DGKZ SLC2A9 SLC39A1 ESR1 POU2F2 NLRP1 LYVE1 AP5B1 IRF4 MAN2B2 GNGT2 FMNL3 HERPUD1 ASL RAPSN PLA2G2D ATP6V1F HMGA1 WNT11 ARPC5 RAB11FIP5 CHST7 CRYL1 MLPH TGIF2 LGALS1 CTSE ALOX5AP ARID3A VPREB3 IFNGR1 OLFM4 DGLUCY ALDH16A1 MED11 TFE3 TIPE2 ASB10 LCN2 SCPEP1 CPQ S100A9 NEK6 CSF2RB CD48 CCR2 SAG MEF2C LTB4R ACTB ITPKC SLAMF9 IFI35 LPCAT2 STK10 ROGDI STING1 BLTP3A LILRB3 AOAH RAB20 PALD1 TGFB1 CLEC6A PILRA HEATR5A DNAJC1 ANKRD44 METRNL PMEPA1 RNF166 ITGB3 SPIC SASH3 SLC25A45 KRT31 TFEC C5AR2 DEPDC7 VPS37B TLR7 SFT2D2 PTPRCAP EGR2 SLC5A10 HLA-DOB DHX34 FCGR1A CCDC97 CD84 F9 SAMHD1 EDEM1 SLC16A10 NAT9 CXCL16 PRKCD RNASET2 CD3D CYSLTR1 FCRL1 GMIP PXN GLIPR1 EHD4 RBM38 TLR9 HTATIP2 CYBC1 TPST2 RAB32 RPL19 TLN1 RPL10 CLTA SNTA1 CST7 HFE NHLRC3 CCL5 CSF3R PLD4 TOR4A P2RY13 JUND SMCR8 RNPEP PIK3R5 DUOXA1 SH3TC1 CXCL10 BLOC1S5 RPL30 CD8B GPR84 FTL TMEM221 PDXK FBRS LAIR1 DVL2 LPXN KCTD12 ANG ADAM8 CYFIP1 CCR1 LRRC39 GBGT1 LRCH1 VAMP8 SLC10A6 IL1A CYBA GPNMB P3H2 CD7 TMEM86A MYL2 PHYHD1 PIK3C2A TLR6 CTNS SIRPA PAOX ANKS6 SLC35H1 COX6A2 GALK2 NCF1 PYCARD SNX8 CASS4 HVCN1 TNFSF14 CD22 IL4I1 GP9 PTPN18 ABCC3 TSPAN8 SMAD3 PIK3CG EIF4EBP1 TLE3 UGT1A10 C3 ICOS PLA2G4D CAMK1 STYXL2 TSLIG1 PLOD1 PPCDC NOD2 PTGR1 NCKAP5L HLA-A CXCR3 LRRFIP1 KCNN4 TPP1 ITGB5 PLCL2 SIPA1 TAPBPL MYOM1 NEU1 ZC3H6 TGFBRAP1 RASAL3 HCK TOP3A PNPLA7 IKZF1 PNP ACCS HPSE VASP SLC38A7 B3GNT8 PTBP3 RP2 RAB35 NUP62 HPN MOGS SKI ARL4C SLC38A10 CLEC12A CCR7 ZNF691 SLA HAAO QPRT FUCA1 RNF213 MBNL1 NOP2 PARVG STARD3 CST3 NAGK TMEM106A SIAE LY6D NFATC1 INTS6L MYO7A CABLES1 CCDC88B ARAP3 CSK CNPY3 FCMR TAOK3 PSD4 LIPA KIF15 TAP2 ZBTB32 C3AR1 GPR157 GPATCH3 MLEC GLUL LGALS9B IL7R RRAGA ST6GALNAC4 ST14 FADD ASCL2 PTGDS HLA-E CLIC1 PTGS1 CD2 LASP1 RNF19B TMEM179B TBC1D10A GRN PON3 MTHFS SACK1G DDX31 ARAP1 MYBPC3 PACSIN2 ITPRIPL1 UNC13D EFR3A WAS MOB1A TNFRSF17 CERT1 SLAMF1 CCL22 GGT5 CD200R1 CD163 FAM3A PTS STAT1 TRPM4 GUSB TICAM1 DUSP5 RNASEL TNFRSF1A EPDR1 ZNF513 ZYX MYO1F TXNRD1 TAGAP EVI2B WDR81 LSM10 GADD45B TRPV2 RHOG MCOLN2 SMPDL3B TMEM219 STAT5B MKNK2 NAT1 UBE2G2 COMT CSTB PLEKHO2 HEBP1 CARD11 HS1BP3 SLC16A6 GAL3ST4 ETV3 NEK7 LAPTM5 SLC39A4 PHKA2 ELMO1 NTPCR DYRK4 TRIM65 SGSH PRPS2 TNF FBLIM1 ICAM1 TNFRSF11A DENND1C CH25H RNASE12 RGS1 CLEC4A DUSP1 DGKD EPX PGPEP1 CYBB PMM2 ERMAP LACTB2 SLC38A12 LIF MAFB B4GALT1 FSCN1 ZNF703 LACC1 ARPC1B RPS6KA1 CEP250 TIFAB ARHGAP45 ARMC3 MNT TLR2 IL6R SYNGR2 RNASE6 LPCAT3 SLC43A2 BANK1 SHMT1 GAS6 GNS AP3B1 C1QB TRIM21 FBXW4 TLCD2 GANC TGIF1 BATF3 SLC7A7 CLN5 HLA-DRB5 NKG7 C1QC EVL MLXIPL COMMD5 ACOD1 TRAF3IP3 PIM1 NHP2 RUNX1 CD68 DOK1 CD79B CSTA CEBPB C5AR1 VRK2 TUBB1 CREG1 CHST12 TGFBR1 GRK2 OAS2 CSF1R RCAN1 RUNX3 FOXP4 OTUD1 CDK6 SGPL1 HDC EHD1 CCL4 LRRC75A HPS6 S1PR4 CAPN1 HEXB ARMC7 GRB2 PGGT1B ZNF697 HMOX1 ZFHX3 TBC1D10C SLC7A8 OAF LFNG TBC1D13 LILRB4 NRAP WDFY2 SLC35A3 SLC11A1 ALKBH3 FKBP5 HSPA1A ASGR2 SLC44A2 ADGRE1 GPSM3 HSD17B1 HCLS1 DNAJB13 RILPL1 GATM GALT ZFP36 SDC4 HLA-DRA DUSP29 INPP4B HSPB3 CD86 AGA HLA-DMB COMP AS3MT ORAI1 LTB SPI1 IL36R TK1 PSAP CPN1 NEURL1 BRI3 BIN2 GCNT1 ARG1 AUP1 ARHGDIB CCDC186 NDST2 THEMIS2 CCR5 PTK2B GDF15 MXRA8 MLLT6 EDEM2 SELPLG XCR1 ENTPD1 KCNAB1 LGALS3 PIP4K2A TIFA RNASE4 CLCF1 CFH MROH1 GMFG ZFYVE26 RAB43 TSPAN32 MPEG1 RNH1 TAPBP NAPSA CMTM7 TOR3A CD3E KCNK12 KCNK6 DNAJC13 TNFRSF14 PHF23 DENND4B CCDC93 SPN MYBPH ARGLU1 AFP TYROBP PTPRJ CYP4V2 GDPGP1 SIGLEC9 PLAGL2 TIMD4 CALHM6 PHLDB3 SLC66A1 LTC4S RAB3IL1 ITGAX SH3BP2 ADAM15 ARHGAP25 STK40 CLEC5A HGSNAT ARID3B PNPO UCP2 CMTM3 CD180 CMKLR1 OTULINL KCNA7 GALM SLC25A10 TK2 PTGER4 TMEM52 CERK NAAA NINJ1 TCAP COTL1 RNASE2 LRRK1 CD53 SNX2 GNPDA1 SH3PXD2A IL17RA CORO2A DNASE2 UBC IL1B ZNF385A ACSL5 AKR1B1 N4BP2L1 OSGEP MRGPRX3 AKNA CTLA4 PDE3B LAMP2 TATDN2 CMTM6 SHC1 TEP1 IGSF6 TPM3 FNDC7 BID B4GALT5 RELB

Column: media-1.xlsx-Table_S8-Unnamed_2
Genes (1492): TNRC6C RBFOX1 NCOA2 ATP2B1 NPAS4 CEACAM16 ENTREP3 RAI1 TEX15 FMN1 IGF2BP2 NMRK2 PTPRN2 MUC6 TMEM210 CALB2 MAPK8 GPR22 LHX6 DNMT3A CELSR2 ZNRD2 PCDHA2 GRIN2A DNAJC9 ZNF423 LY6G6C CASP2 GABRG3 HTR2C WIF1 LHFPL4 OPRD1 FBXO30 SLC24A3 RGS11 TIPE3 CHRNA7 CHAMP1 C1QTNF12 DPYSL3 CDON NPY2R ATN1 IL1RAPL2 TRIM46 SYT6 CPNE6 RUNX1T1 ALLC TUBB2A GARNL3 FNDC3B NMBR RHOF ASIC5 CPNE9 PLEKHA7 USP48 CGGBP1 DMTN RUNDC3B KIF4A PROX1 RAMP3 CLSTN2 TMEM132A FAM89B GNRH1 NEDD4L UBE2QL1 TUBB3 SNX16 CNIH2 KCTD16 NTS BAG4 UBFD1 MME ADAMTS14 KIF17 TCAF1 PIAS4 RAPGEFL1 PHC3 PITPNM2 TCERG1L GABRB2 TACC3 BSN HRH3 SNTG2 GABRG2 LRIG3 PBX1 NSF ZNF804B PLA2G4E SAMD14 ACTL6B CALY CNTNAP4 RSPO3 ENTPD3 PLCH2 PHF14 TRIM33 ZNF280C SEZ6L2 KCNJ3 MAP9 ZBTB18 NOSIP NSG1 YWHAG GNAZ SPDEF GDF5 KDM4B CENPC RCAN2 CD274 MICU3 AARS2 GRPR RELL2 SRRM4 PHF24 PRPH C2CD2L CRABP2 VAX1 CCBE1 IRS1 SCML4 NEUROD6 MND1 KLHL12 MAD2L1 SLC7A4 BLCAP FAM117B CC2D1A PFDN1 EFHC2 RBFOX2 RNASEH2B PCDHA4 ELAVL4 IQCB1 TMEM158 FRAT1 PPFIA2 CILP CARMIL2 C11orf87 SLC17A6 LRRN4CL BCL11B BAIAP3 ZNF148 LYRM7 HTR1B DLX5 MIA YPEL1 PNMA1 TFR2 ARMCX5 CELF4 ARID1B ATP2B2 SERPINI1 CACNG2 SLC9B2 KIT CACNB3 NANOS2 TDRD3 CBX6 SIDT1 EPHA3 VSTM2L STRBP GPR52 JPH4 CNGA3 CAMTA1 TBX6 TTC34 LHX5 CDK5R1 RTL1 KSR2 RSPH4A PSD RALGPS2 EPHA8 NUMBL KCNS2 PHC2 CHRNA3 PRKCE IRX2 DCAF1 MRAP2 SLC2A13 KIF21B TANC2 UNC5D NNMT ST8SIA3 SMG8 TUFT1 TTC9B FOXK2 RCOR2 MEX3D SLC9A6 FXYD7 PDZD2 CRH DLGAP2 SHTN1 FIBIN TTC22 HS3ST5 GPR173 ABCC8 MAP1B PHF8 ARMC2 PGBD5 ZNF292 NEUROD2 NOS1 IGF1 RAB3A TRANK1 SHANK2 SCUBE3 BAIAP2L2 LONRF2 ZNF667 EPHA10 NECAB1 ZNF821 CADPS2 SYNE2 SPHKAP MBLAC2 MYO5B ZSCAN21 STMN1 ZCCHC18 EIF4ENIF1 CEP170 BARHL2 FOXJ3 MAST1 AHDC1 BAZ1B OLFM1 AGTR2 CITED2 SMARCD3 NAPB RTN4RL2 PPM1D ANKRD42 TMEM130 GAD1 MAP3K15 ERO1B ACHE TMEM200A RGMB DPH7 GLOD5 UBQLN1 ERI1 SBSN GRM7 PLCXD3 SST SSH2 SLC27A2 SYT3 POLR2D LMX1A KCNJ5 SLC18A2 FAM171A2 ZWINT CDH4 WDR47 PDE4DIP RASSF7 KCNK9 ZNF521 IGSF3 TLE5 PRUNE2 CEND1 GNG3 AGBL4 ASB3 EPB41L4B SLC6A7 CBX4 APC2 SPOCK1 SV2B DPYSL5 TCEAL7 ANKRD45 CD2BP2 CACNB2 LSM14B ITGBL1 ARHGAP36 CEP170B FABP3 WHRN CIRBP MECP2 PCDHAC2 KCNB2 MCTP2 RAB3B ELMOD1 INHA LMNA SLC38A1 KDM2B MORC2 KCNQ5 ATP1A3 MARCHF4 PCSK5 MED10 ZDBF2 HOOK1 CD164L2 DAPK1 FKBP1B KCNIP4 NRDE2 TUBA8 CXCL12 PALM2AKAP2 KLHL1 GPR61 HS3ST6 TUBB2B TH GFRA4 PGM2L1 CHAT CBLN2 PIP5KL1 DRD5 DSP XKR7 CLVS1 SLC10A4 PCDHGC4 SLC25A27 DNAJC27 ADARB2 PELI3 SCX GRM1 SGTB ZBTB8B AURKB IPCEF1 GDPD1 FAM78B SHANK1 ADAMTS15 UPF2 ANO5 ANKRD55 MAL2 KDM5B RNPC3 CDKL1 RBMS3 CERS6 NTN5 ARHGAP15 NDUFAF6 CACNB4 DGKK EPHB2 SIX3 IQSEC3 BMP5 NASP PNMA2 DKKL1 NXPH4 SEPTIN3 CBX2 STAC B3GALT2 PAPPA2 TP73 L3MBTL1 ZNF644 UFSP1 ADARB1 MED14 DCK FIBCD1 KIF22 HTR1F PRPS1 STMN2 CHD8 TMPPE STX1B NRSN2 INSRR TMEM145 CTCF ANKRD35 KSR1 UTP3 SYNGAP1 COCH SUSD2 MGST3 FANK1 EFNA5 CLRN1 DSG1 ZFPM2 SNAP25 SYT10 HS6ST3 SUDS3 SYN3 EPM2AIP1 NTRK1 RUSC1 GPRIN1 LHX9 LAMA3 SLC5A7 POMGNT2 TMEM114 SYNGR3 AKR1B10 OPRK1 MAPK8IP2 VWCE CCDC85C TDRD6 SARM1 ADGRL1 PDZD7 KDM4A UBE2O NRN1 KCNH1 ISOC1 CABP7 TCP11 IGSF9 VSTM2A NSG2 SCN2B PEG10 HCN4 WIPF3 GDNF SSTR2 CACNA1A SAMD10 SCAI TLK2 EMSY CEP120 DGKE CIDEA PCDHA5 SGSM1 GDI1 SLC2A3 REM2 BAZ2B KCNT1 PRKCG GPR6 ATF2 NFIX ENO2 KCNQ2 TERF2IP ATL1 BRD1 MAML3 ANKRD24 CBLN4 RNFT2 TRPC6 EOMES FAM43B SNX10 SGIP1 BRD3 SH3RF3 CCNF MESP1 TRPV6 RTN1 SUV39H2 DNAJC6 TRAPPC6B GPR88 GAD2 NPY1R DNER GRID2IP IFT56 PIAS2 DLG3 CNIH3 TUSC3 SMS RYR2 GLRA2 ZNF536 BHLHE22 CASZ1 STK32B SEMA3A SLC12A5 CCDC152 TRRAP GREB1L GOLGA7B GREM2 DLX6 SLC32A1 PAQR9 POGZ FKBP3 RIPK4 KISS1R HCN1 CNTNAP2 ARG2 TMEM91 LUC7L CHCHD10 SYN1 ARMCX4 DUSP8 HAS3 GPC1 CLSTN3 ARX GPR151 PGF DUSP14 GXYLT2 SLFN13 SHISA6 PRKAR2B SIN3B ZNF575 CCDC73 CSTF2T RHBDL1 VAMP2 DRD1 GHSR CHD3 PCDHA13 MMP24 CALCB LEFTY2 HPCA DCX CEP112 PKIB GRIA1 EZH2 CPNE5 GIPR NGFR GCGR BRSK2 FAM8A1 FLRT3 MAP3K4 L3MBTL4 KCNC1 TMEM35A PCGF2 SEPTIN6 EYA2 MLLT11 SYT13 HYLS1 PLA2G4F PANX2 TRPC4 CBX7 PTH2R KCNH7 BCL7A ARID4B CYP2S1 INPP5J EIF2AK3 TIMELESS SELENOV ZBTB16 NNAT BPIFA1 SH3YL1 VEZF1 RFX3 CHRM5 SUZ12 MESP2 PACSIN1 PRTN3 PCSK1 GBX2 KCNA4 OPRM1 MPPED1 WNT2 DNAJB6 GALNTL6 TULP1 SLCO5A1 CCL27 GALR1 PPM1E KCNMB2 ELF2 B3GALT1 ARK2C PQBP1 GUCY1A2 RGS7BP ABRACL TTL EML5 DCLK3 FRMPD3 NAP1L2 ZMYM3 PDZD4 CCNT1 TET3 ATP6V1G2 CCDC116 POLA2 TRHDE B3GNT4 DGKG YDJC MST1R SNRPN TIAM2 NR1H4 TRPC7 HTR7 FGF13 TBR1 TENM1 ZIC1 UBE2V2 FOXG1 GLB1L2 CDH9 RIMS3 NPPC TMEM198 MAB21L1 ACR DISP2 RAB9B UNC13A LANCL2 GABRA1 CACNA2D1 SMPD3 DEPTOR CDK13 COX7A1 GARIN5A RAB11FIP4 MARCHF11 KIFC1 ADRA2C MDGA1 PIDD1 NEGR1 CCDC120 MEI4 ISLR2 COL25A1 BLTP1 XXYLT1 SCN5A SFXN3 ADCY1 CORT CIP2A SOX11 HOMER2 PIP4K2B SENP7 KMT2A LGI1 NXNL2 NANOS1 SYT4 SP8 RAB26 RETN PAK6 GPRIN3 TMEM169 PGR INA OSBPL5 MN1 CYP46A1 CBLN1 SOBP LIMK2 PAXBP1 EP400 CDH12 MLF1 RGS4 PDE1A PWWP3A EHMT1 ADCYAP1 MAGEE1 DNAH1 C1QTNF4 TLCD3B PHC1 KCNC2 KCNJ11 CYB561 AP3B2 RTBDN GDA FGF9 PRR36 USP28 SYNDIG1L CACNA2D3 ADGRG2 SAMD3 NPTXR CDKL4 PLXNA2 POU4F1 ATP6V0A1 LRFN5 INPP5F CAMK4 NHLH2 PIWIL2 SLC38A4 CAMK2A SYT2 PCBP3 LMTK3 NPNT RHOV SYN2 TFAP2D FNBP4 NOVA2 RTN4R ZMAT4 GRM8 PEG3 SUGP1 CAMK2B HEXIM2 CCK SMG7 SNCA PAK3 LONRF1 NTSR1 GPR135 EBF2 FAM185A UBE2C CCDC177 THBS2 SLC6A17 RASGRP2 CADM3 PLEK2 ENOX1 LHFPL5 CNNM1 BASP1 PREPL YBX2 PPP3CB SYT17 NRG3 SPATA2L RNF114 DACH1 CGREF1 HFM1 RASGRF2 CEP104 ZFP57 IGFBPL1 TRIM67 PRKRIP1 DHX57 ING1 GPR27 OCIAD2 SRGAP3 BICDL1 LGALS7 SEMA4G CHRM3 SCRT1 PDCD1LG2 SCG2 HDGFL3 FAM131A NRIP3 PCDHA3 PLEKHA5 PPIF NR2F2 SUGP2 NSD3 UGGT2 NEFH PCDHA7 EBF3 FBXL16 PALM3 ACKR1 CSRNP2 SCN3B NUP35 DZANK1 FSTL4 DYNC1I1 EEF1A2 LRRC24 CNFN NELL1 SNX21 FUT7 RUFY3 AFF3 DOC2B FAM120B GEMIN7 KIF11 VASH2 CPLX2 ATG9B PLCD3 GPSM1 MAP6 OLFM3 RAMAC RASGEF1A ZFR2 ZNF711 ZNF609 THSD7B ACSL4 HOOK2 WIZ SPC25 CHD7 MAPK9 ST7 TMEM178A SYP DIRAS1 PCP4 ADNP TM4SF5 OXTR CACNA1I ZBTB12 FASTKD5 RIPOR2 RELN SLC25A22 ULK1 INSM1 ZNF280D SEMA6C DCP1A CRMP1 CHSY3 GPR26 VWA5B2 JAKMIP1 SLC7A14 MGAT5 HIRIP3 VGF VKORC1L1 KLHL34 ANKRD34B ZMYM2 PFDN6 MMP11 CXXC4 UCHL1 INSL5 TMEM63C HELLS NPY TRPC5 LRRC3B PHF20L1 PSME4 THSD7A GSE1 LHFPL1 MAP3K12 SCMH1 NOL4 RCAN3 CIB2 MCUB STAU2 LPCAT4 SP9 ASS1 NAP1L3 PDE4A CLSTN1 CAMK2N2 SNAP91 KLHDC8A MTFP1 ZIC4 DBNDD1 HMG20A AUTS2 PHIP SLC35E1 HECW1 HCRTR2 GALR2 TP53I11 SPRYD3 GLCE KRT79 SLC18A3 NKX2-1 SMPD4 TUBG2 GAP43 ADAMTS17 ARHGDIG CACNG3 CIT JPT1 DUSP4 HDX SMARCA5 NEUROD1 EMC9 FBXL2 SLC35F4 CCDC71L AJAP1 SSBP2 CTIF TSC22D2 NDRG4 SYTL1 GPR139 NT5C1A USP9X KLHL29 BCL9 DBN1 FSIP1 NHLH1 ACTA1 GRAMD1B ZDHHC22 CPEB1 UBQLN2 SDR39U1 EPHB6 PRRT2 AGTPBP1 C1QTNF1 SCN9A CAMKV ACBD7 EFCAB6 RBM4 NBEA TAS1R1 CRHR2 SCN4B SMARCAL1 CASP3 MTUS2 TMEM150C FOXO3 RPS19BP1 SOX4 KAZALD1 VIP CLCN1 USP11 NTNG2 CASD1 KLHL33 CKMT1B MGAT4C SLC37A1 CYP4B1 RGS8 CAMSAP1 HTR1D NYX SIRT6 CCDC6 BRSK1 SLC22A15 WDR6 STX19 CTXN2 XKR4 CNR1 P2RX5 CADPS MAP3K9 RPP25 TCF4 AMER3 GPR101 CSNK1E MKI67 BCL11A CDK2AP1 PLCZ1 SDK2 GLE1 SPIN1 DRD2 BOD1 CARMIL3 VSNL1 CALN1 MCTP1 NCS1 ARID2 CPLX1 CNTNAP1 SLC17A8 MADD EMX2 UPK3A PARP6 SLIT1 ARHGAP44 NDST3 ANKHD1 KAT5 ELAVL2 PPP1R1B SETD2 PTCHD1 LSM11 RAB3D GJD2 GADL1 NPFFR1 IGF2R PRR12 RSPO2 GRIN1 KDM5A RSPO1 PENK HTR1A NDUFA1 AHI1 NPTX1 LYPD6B ADCY8 TRIM66 SYNPR GNG2 SPTBN4 DNM1 SYT7 NFIB LGI2 EFNA3 KCNG1 KCTD8 TAC3 NT5DC3 ST8SIA5 EXOSC4 KMT2B THY1 GLRA3 ABLIM3 AMMECR1L MARK1 TRIM17 EPHA7 GTF2E1 KLF8 NEB BRD8 NT5DC2 CNST FAT3 PATZ1 ASGR1 CYGB MCHR1 MYL6B SAP130 FKBP11 STMN3 ERC2 CX3CL1 WDR74 MTSS1 NOA1 TCF20 OPN3 DCAF7 PITPNM3 RBM15B TMEM59L LINGO2 GDAP1L1 TRO TEKT2 SCRT2 CCDC148 GLIS1 EPHA6 PRKACB TWSG1 TRPC3 AMY2A NREP CDH18 BEND6 NIPSNAP1 BEX1 DMXL2 SSBP3 RIMBP2 SATB2 TRNP1 ZNF704 CNTN5 RIT2 TACR1 TOP2A SERTAD4 L1CAM MET COL23A1 CD200 SPEN KCNS1 MAP4K3 MAB21L3 GRM2 VWC2L LHX8 TRPV1 CHGB SH2D7 MAGEL2 RAB6B CACNG5 IL12A SULT4A1 DLX2 KCNH4 MYO9A RADIL DLG2 FCHSD1 SYT1 SEZ6 STXBP1 NXPH2 RASGEF1C ARFGEF3 ICA1L PAK5 DIABLO PLCXD2 CNTNAP3 SVOP TTC39A DOC2A ADAR CA10 QSER1 FAM131C PBRM1 CDHR1 CDH7 MINPP1 AFAP1 PBX3 PIK3C2G PPP1R3F SH3GL2 PROKR2 CCN3 NCK2 UNC5A BRD7 GNAQ GPR21 SNCB CDK5R2 ABTB3 PLG FBXL19 DACT1 CALB1 LRCH2 ZFP37 ATAD5 CABYR ABCA5 SLC24A2 YRDC ISL1 CNRIP1 ZNF804A ZPBP MYH8 ISLR DLX1 SBK1 FOXO6 CHRNB4 CGN APBA1 CPNE4 SLC35D3 CHRM4 DMRTA2 MSTN MROH7 AKAP8L PLPPR4 GSC GDAP1 VOPP1 LHX1 ANGPT1 ZNF385B RTL9 CYP4X1 MOAP1 RAI2 SENP3 ZCCHC12 BEGAIN SDSL INSM2 PDXP B4GALT6 DUT CHN1 CASTOR2 UNC119 TERF2 KLHL14 CLDN3 GPR149 CDH8 KRT73 RABIF INCENP RNF39 ST8SIA2 ALOXE3 RARB EPC2 KHDC4 POLA1 BRD2 GRIN2D ECEL1 RNF214 SLC6A15 RFX1 RIMS4 SLC27A3 ZC2HC1A CNKSR2 CRHBP TTBK2 TASP1 CELF3 DMRT3 RASSF6 TENM4 LY6H RNF152 MSL1 CRABP1 PNOC ZNF143 CDKL2 HCN3 POPDC3 GABRA5 SIPA1L1 TBC1D7 CCDC184 ZNF668 GIPC2 USP22 YPEL4 CHODL CNTNAP5 KLF12 AP1AR H1-10 ROBO2 DIRAS2 SSTR4 PCDH17 EHMT2 UPP2 CACNA2D2 RND3 CPEB3 LRRC26 CPNE7 MEX3A SERP2 TECTA INSYN2A SIPA1L3 HTR3A KLC2 GNL3L PRKAR1B PDP1 WSCD2 ZNF483 FBXO41 ZFP92 ANKRD34A KCNIP2 ZFP62 CHAF1B CDKN1B PRDM8 PNCK COL6A2 PLPPR3 MAP7D2 MKRN3 ALKBH8 AMIGO1 DAB2IP MYT1L MICAL2 PCDHA1 GRIP2 CAAP1 GALNT9 ALKAL2 TSPYL4 ZIC2 GPR12 RGS17 CELSR3 HSPA12A RALYL PCDHA6 MARCHF9 CHD5 TSPAN11 STX1A NDN ARFRP1 COL19A1 ADGRA1 MPPED2 CLK4 KIF5C PLIN5 CELF5 VWC2 IDS OSCAR DAXX TMPRSS2 CHAC1 OGT FLYWCH1 COL24A1 ITPKA ARMCX1 RAB11FIP2 SLIT3 CMSS1 STK32C HAUS3 RAB3C SFSWAP CDC40 MRGBP ARL13B TEX30 PRMT8 GCA LPGAT1 B4GALNT4 GPR83 CCSAP KIFC2 NXPH3 ZNF362 FLYWCH2 CNTN3 CLVS2 SV2C FAM163B CHRNB2 MAPT PRLHR NSD1 CACNA1B NDST4 LIN28B AVP UTP23 GRIN2B SS18L1 NCAPG SYT5 NSRP1 RAC3 USP29 RXFP1 RBM4B SHISAL2B URB1 SERPINC1 GPRASP1 ESRRG SLC66A3 FAT2 PPARGC1B PGRMC1 FRMPD4 ADPRHL1 SPINT2 KCNG3 PRRC2B
